Paper: PMC13651129
Gene lists read by software from the paper's tables and supplementary files (Rummagene). Names were converted to human gene symbols, whatever the organism studied; row order is not kept.

Column: v1.xml-Table_4-Direct_target_s
Genes (21): AHNAK, ATF4, CAPRIN1, DDIT4, DLAT, ELANE, ENO1, FOXA1, FOXP1, HK2, HMGB2, KIF23, NANOGP8, NIT2, PFKFB3, PGAM1, PIK3R2, RAD51, SLC1A5, SLC7A11, TGFB1
